Paper: PMC13631309
Source: Rummagene, which extracts columns of genes from supplementary tables. Genes are given as human symbols even where the study used another organism, and not in the table's order.

Column: 41419_2026_8883_MOESM1_ESM.docx-2-Antibody
Genes (8): SLC2A1, MYC, PRRC2A, NCOA4, STAT3, PKM, LDHA, METTL3

Column: 41419_2026_8883_MOESM1_ESM.docx-4-Gene_Symbol
Genes (98): ACTBL2, SACK1H, SLC25A5, PSMD2, MGST1, CAPZA2, MDH2, HSPA9, GOT2, RPL29, AHCY, PDIA6, LDHA, HBB, ACTN4, POTEE, RPS16, PKM, TUBB4B, SNRPB, PHB2, RPS19, CSNK1A1, RPS20, TKT, EEF1A2, EEF1A1, TRIM28, CALM3, HSP90AA1, CAND1, ATP5F1B, RPSA, RPL12, CLTC, ANXA2, PRDX1, CCT2, JUP, ACTA1, SHMT2, HSPD1, HSP90AB1, RPLP0, ACTN1, EEF2, NUDT21, OGT, EPPK1, NONO, HSPA8, ACTB, S100A9, PABPC1, S100A7, KPNB1, PLEC, HSPA1B, GAPDH, ALB, CBR1, UGDH, HSPA5, NME1, UQCRC2, SLC25A6, HSPB1, HADHB, SLC3A2, DNPEP, GPI, CCT8, RPLP1, HADHA, PHGDH, ATP5F1A, RPS3, IMMT, TFRC, ARPC4, ALDOA, NME2, PRDX2, TUBB8, RPLP2, ST14, H4C1, RPS25, RANGAP1, TUBA1B, TUBB, EEF1G, FASN, TUBB4A, PHB1, ENO1, CCT4, RPS10
